Paper: PMC11363366
Gene lists read by software from the paper's tables and supplementary files (Rummagene). Names were converted to human gene symbols, whatever the organism studied; row order is not kept.

Column: 12887_2024_5030_MOESM1_ESM.pdf-1-PE
Genes (10): CD200 CD24 CD44 CD58 CD86 CD99 CSPG4 IL3RA NT5E PROM1
